Paper: PMC7463331
Source: Rummagene, which extracts columns of genes from supplementary tables. Genes are given as human symbols even where the study used another organism, and not in the table's order.

Column: MOL2-14-2069-s003.xlsx-Stable5-Gene
Caption: 797 genes with higher expression in reformed smokers than current smokers (Fig. 1A, Table **S2**)  Table S2. Differentially expressed genes (DEGs) between reformed smokers and current smokers. Table S3. GO analysis. Table S4. KEGG analysis. Table S5. Relative mutations frequency of 71 genes was significantly different. Table S6. 781 genes were with different CNV. Table S7. 73 DEGs expression was closely related to their copy number variations. Table S8. 964 genes in reformed smokers with different DNA methylation compared to current smokers. Table S9. The lncRNA‐miRNA links. Table S10. The miRNA‐mRNA links. Table S11. The univariate Cox regression analysis. Table S12. The corresponding coefficients in LASSO‐COX analysis. Table S13. The smoking signature of each type of cancer in TCGA  Click here for additional data file
Genes (69): KCNH7 HGF ZNF236 HELZ2 HSPG2 ADAMTS2 GPATCH8 PLCB4 GP2 ZFC3H1 MLLT10 NRG3 NELL2 PRDM9 COL6A5 PCDHB7 TEX15 EYA4 GRM5 AGMO EPHA8 CKAP5 ABCB4 OR2M7 TRPC4 SPAG16 MACF1 FAT3 ANKRD30A TKTL2 L1CAM ARHGAP32 DYSF HECW2 SATB2 SSH2 CADPS2 LCT SPAG17 CNR1 ADAMTSL3 OR5L1 SIPA1L3 MYO15A ATP8B4 EPHA3 TEX14 INTS1 DPPA4 GHR RGS7 TGM6 GRM3 ADAMTS5 PCDHA6 CYLC2 SRRM2 COL24A1 KALRN KIT CACNA1I COL4A4 ZBTB20 CHIA CNTN6 NCAM2 RANBP17 DNAH5 MAGEC1

Column: MOL2-14-2069-s003.xlsx-Stable6-Gene
Genes (736): PIH1D1 STRN4 YIF1B RPS16 PDCD5 FLT3LG IPPK MYH10 UPK1A VCL TOMM40 ZNF569 TNFSF12-TNFSF13 GPR4 TMEM91 FFAR3 ALOX12B RHPN2 MZT2B ARHGEF1 SV2A ZBTB32 HJV CEACAM20 GPI ALG10B B3GNT8 ZNF576 FFAR2 WDR33 BAX CTC1 CCDC74B APLP1 LIPE ETHE1 RSPH6A PPP1R15A TSHZ3 SENP3 KLK8 BBC3 NECTIN2 OMD RTN2 CGB8 AMMECR1L MGAT5 FUT1 CFC1B NAA38 CAPNS1 CYTH2 GARRE1 TMEM174 NUCB1 REG4 ALKBH6 ALDH16A1 PPP5C ZNF526 ZNF571 TMEM143 GEMIN7 ZNF225 BCL6B FBXO15 AHNAK PAFAH1B3 C18orf63 POTEF NETO1 PRR12 SNRNP70 OR2F1 OPA3 IGFL4 PSG11 EMC10 ITGA10 ZNF229 POLR2I KRTAP7-1 CD22 USF2 MYO7B HSD17B14 FGF11 CHD1L SPEM2 ROCK1 CEBPA MEIOSIN CNFN PRKAB2 SPACA4 TRAPPC1 ZNF223 MEIS3 ZNF585A MPDU1 CCNE1 MBP PTOV1 ZC3H4 ZNF428 PLEKHF1 DPF1 KRTDAP SPIB C19orf47 H4C14 BCL3 PFAS ARHGEF35 ZFP30 ZNF566 PSG7 SPHK2 CGB1 PROSER3 SEC22B PLAUR AP2A1 PARD3 PPP1R14A NBPF12 OR2A1 ETV2 CPED1 PPM1N RPL10A ZNF607 CYB5D1 TMEM88 CFC1 VASH2 ZNF233 FCGR1A CYP2S1 ANKRD30BL RUMY4 HIF3A TMEM171 ZNF829 FXYD7 TUBA3E CENPP CCDC97 PSENEN VPS45 ZNF793 PPP1R37 CKM CEACAM8 TCP11 XRCC1 AMY2A CTAGE4 ZNF284 SYMPK CGB7 POP4 NOL8 UGGT1 TULP2 CEACAM5 CGB2 ARHGAP35 NTN1 CIC SRRM5 IARS1 PIAS3 H2AC21 KRTAP21-1 CNTROB CA11 MCU EML2 BCL2L12 H2AC20 TEAD3 SUSD3 THAP8 ERCC1 MAG CBLN2 RBM42 TMEM147 C5AR2 H3-7 ZNF404 RCN3 FXYD5 LRRTM1 FAM187B GRIK5 ZNF383 ZBTB3 SYNGR4 BACC1 OR2A25 ARHGEF5 RASIP1 COX7A1 BCL9 PDE4DIP RNASEK PLEKHO1 POLR2A OR2A14 CCNP POLR3GL SCUBE3 MYPOP GPR42 TUBA8 KCNN4 FMO5 ZNF536 WNK2 CD37 MED25 GJA5 PDCD2L ACMSD BLOC1S3 C21orf91 NANOS2 MARK4 TMEM107 RPS11 DACT3 PPP1R13L RPS6KC1 BCAT2 TNFSF13 ZNF565 TRAPPC6A GAPDHS MRPS27 B9D2 PSG9 SIX5 NTF4 QPCTL HAO2 OR2A42 SIGLEC11 RUMY2 LYPD3 PPIAL4A CPT1C ZBTB4 CD68 NBPF15 ZNF221 BCKDHA SOX15 CALM3 IZUMO2 PSG8 ERCC2 RPS19 IGFL2 KLK1 H2BC18 CEBPG MAP3K19 FXYD3 SAP130 PLEKHA4 ATP1A3 TRPV6 SLC16A13 ADM5 DMRTC2 GFY SMPD4 MYBPC2 DKKL1 IGFL1 PER1 COX6B1 ARHGAP33 ZNF155 PRSS1 FOSB GNG8 ZNF382 POLR1G CEP89 CGB5 ALOX12 CHD3 DPY19L3 UBE2G1 GPR17 LYPD5 PSG1 ADAM30 CADPS2 PSG6 SYT10 IRF2BP1 TGFB1 SRGAP2B EIF4A1 FGF21 GJA8 GSK3A POLR2G ALOX15B BOLA1 AMY1A ZNF146 DEDD2 PROC AMY2B ZNF112 ANP32E FCHO2 C5AR1 HSPB6 ZNF540 CABP5 EXOC3L2 ZNF302 SHBG KCNA7 PTPN18 PAF1 GMFG NINJ1 BCAM PSG3 RNPC3 FXR2 TMEM145 GADD45G HES7 CEACAM3 RUMY3 OR6B1 KLK14 GSTK1 IRF3 PRRG2 PSG4 DMAC2 HRC KMT2B CCDC61 ZNF227 POTEE ZNF345 TATDN3 POLR3C CHODL RBM8A FGD3 TBC1D17 LRP3 TUBA3D MEGF8 KDM6B ZNF226 EMP3 LIMS2 SLC6A16 PPIAL4E HSD3B2 RPL18 GNG3 CLPTM1 NBPF8 WNT16 AURKB CD177 VAMP2 FBXO46 KASH5 ZNF230 KAT6B C19orf33 ZNF570 VRK3 CEACAM19 RABAC1 ZNF599 PEX26 PLD3 TTC9B TULP1 TMEM160 SLC7A10 GIPR WDR62 BTG3 SFT2D3 WARS2 ZNF296 PSG5 IZUMO1 ACAD8 CYB5D2 POTEI ZSWIM9 GRWD1 KLK9 FUZ NBPF14 GPATCH1 RPL13A PRX ZZEF1 ZNF181 JOSD2 SCGB2B2 ZNF420 PROX1 NBPF19 POTEJ PSG2 ZNF790 HSD3B1 PVR KRTAP8-1 TEKT1 SERTAD1 AMY1B FXYD1 ZNF850 RASA1 KLK13 FUT2 APOC1 ASPDH H2BC21 EPHB6 ATG7 AP2S1 VMA22 LIN37 NPAS1 HS6ST1 GUCY2D ZNF792 H3C15 TSKS CLASRP CD160 NUDT19 PNKP CD79A PHLDB3 SRGAP2C NUP62 SLC8A2 WRAP53 UTP15 GYS1 RAB6C LMTK3 SNRPD2 RELB WDR88 ZNF574 CEACAM4 CYB5A OR2A12 SUPT5H SIPA1L3 EEF1G PRR19 CADM4 KIRREL2 SPINT2 VASP RANGRF IGSF23 ZNF366 SPIN1 ZNF260 ZNF236 CASP2 ZNF697 CARD8 MAP3K2 CCDC8 LSM14A TEX101 CCDC9 POTEC ACP6 PRMT1 PTCH1 CARD19 ZNF180 NSL1 FFAR1 KRTAP11-1 BORCS6 DIPK1C TMEM139 BIN1 SBSN EFNB3 SOFU1 IRGQ IL4I1 FTL NUDT17 CCNT2 APOE APOC4 DHX34 HAMP DEF6 NBPF11 CEACAM7 OGN POLR2D NOTCH2 RUVBL2 ZFP36 H3C14 CHRNB1 DMPK CEACAM16 SAT2 TDRD12 IWS1 ZNF222 NKPD1 ZNF541 MED29 NBPF10 SLC35G6 URI1 NOBOX KLC3 CXADR B3GAT1 IMP4 INAFM1 AKT2 ANGEL2 WDR87 PINLYP H3C13 OIT3 SPTLC1 PNMA2 TXNIP ERCC3 HIPK4 SLC1A5 KRTAP21-3 MZT2A KLK10 SYNE4 ANKRD35 ANKRD34A TBCB OVOL3 C19orf12 TNPO1 LIX1L POU2F2 TRPV5 PPIAL4G OR2A5 C19orf73 GRIN2D ZNF283 FAAP24 ZNF527 TYROBP NOVA2 PTGIR RNF115 DMWD ZNF235 ALOXE3 ATP4A SLC17A7 ZNF575 PPIAL4D ZNF507 HMGCS2 PRKD2 GLB1L2 ALG10 CEACAM1 HCST SACK1E PPIAL4F KDELR1 DHDH FANCE ZNF461 PHF2 KLK11 PTCD2 MAP1B OR2A2 ZNF568 ERICH4 GPR148 PNMA8B SAE1 SULT2B1 NOSIP KCNJ14 ERF ECM2 ZFP14 CXCL17 BSCL2 WTIP ZNF45 FKRP U2AF1L4 ANKRD27 OR2A7 RRAS PLA2G12B ANKRA2 PTH2 ZNF76 FOXA3 RGS9BP LYPD4 HAUS5 LSR PPFIA3 GARIN5A CEACAM6 PGLYRP1 LIN7B TMEM102 FLVCR1 CBLC PEX11B AMY1C TEAD2 TRPM4 CYP27C1 ZNF224 COL11A1 ATF5 LRFN3 FAM120A LIG1 ZNF234 LGI4 SPATA45 KCNK6 NBPF9 DNAH2 LHB KLK12 CNDP2 CHST8 PPARD APOC2 OR9A2 FAM3C TNFSF12 ASPN AXL CTAGE8 ZNF573 PEPD ZNF567 TMPRSS15 ZNF585B KEL IRGC PDZK1 SMG9 ZFP82 TIMM21 PRODH2 AKT1S1 SLC25A35 ROR2 CLCN1 FAM117B EXOSC5 NFKBID IGFLR1 GPHRB GPHRA SCAF1 PNMA8A IGFL3 GLB1L3 FCGRT HNRNPUL1 ZNF875 ZNF529 KCNAB3 TMEM163 DBP DMKN H4C15 SLC28A3 NTN5 KCTD15 SAMD4B FAM120AOS CCDC74A PHGDH PLEKHG2 CTU1 PLA2G4C MAMSTR SLC16A11 LRRC4B CLIP3 SDHAF1 NBPF26 SLC7A9 ODAD1 KRTAP21-2 NPHS1 ZNF473 CEACAM21 RAB3GAP1 TAS2R40 ZNF285 UBA2 MAP3K10

Column: MOL2-14-2069-s003.xlsx-Stable7-geneName; MOL2-14-2069-s003.xlsx-Stable11-gene
Genes (73): SCGB2B2 PTCD2 RNPC3 U2AF1L4 CPED1 DACT3 POLR2G NBPF11 ZC3H4 RASIP1 ZSWIM9 CTAGE4 ACP6 KDM6B RABAC1 SCAF1 KMT2B NSL1 CTU1 DHX34 NFKBID PSENEN RPL13A NOL8 PRR12 ZNF236 SIPA1L3 FXYD5 DMPK ALKBH6 RUMY4 NOSIP ZNF507 SIX5 NBPF19 AXL RPL18 KDELR1 CHD1L ATG7 NBPF9 RPS11 FAAP24 MAP3K10 SNRNP70 SRRM5 CLASRP PNKP RPL10A LIG1 WDR62 NBPF12 ZNF224 SAMD4B MED25 PHF2 ARHGEF1 ARHGAP33 CBLC WNK2 KAT6B DPF1 CEACAM1 FXYD1 ZNF283 RRAS PROSER3 VMA22 FKRP CNTROB ATP4A ETHE1 DMAC2

Column: MOL2-14-2069-s003.xlsx-Stable8-row_names_tT
Genes (519): FSD1 KLHL33 G6PC3 TMEM41A EPHB2 CEP128 ZNF729 TMEM134 HTR3B ALDH1L2 SAXO4 HPR HSD17B13 TNIP3 CP NCALD VCPKMT LCE6A SPINK13 CT45A1 NPIPA8 TFR2 MICAL2 PYGL TRA2B MUC2 CDK17 GLIS1 HCN2 LCE1A PRAMEF19 OR2B11 ZNF681 PRSS23 HPCA SF3B4 LGALS7B FTCDNL1 BTC EFEMP2 HRC RPL27A PABPC4L ZGLP1 TRAF3IP2 ZNF580 RORA ZNF675 METTL2B SERPINC1 SPMIP10 BPIFA2 CPN2 RPL29 TBC1D31 TARM1 POTEC EMG1 EML2 IFIT1B ART4 RPS6KA2 PLEKHS1 OR10J5 MALSU1 VSIG1 FGF16 SIAH3 SALL4 BET1L DEFB108B MCM8 OR3A3 SYNJ2BP SYVN1 SH3RF3 F13A1 UQCC6 CDK15 CAVIN4 SRRM4 TEAD2 RHOU CCDC197 SVOPL DIPK1C TRO NCR1 CCDC175 LRRC3 RECK FAM24A NDUFAF6 PRND DDX41 CEMIP2 ZNF717 DNAAF11 SYT15 FTSJ3 RIMS2 LKAAEAR1 YARS2 TMEM151A OR1N1 NIN OR2Z1 LOXL2 ATP4A LRRC14 ADAMTS10 KCNMB4 KNG1 OR4D6 DENND2A MPP4 SUPT20HL2 CD79B SH3BP1 PTHLH TMEM64 ABT1 PRMT6 SLC40A1 TTR PPP1R35 DMBT1 PRRT3 TGOLN2 FOXL2NB PLPP4 ATP8A1 ZSWIM2 OR1D2 LTBP4 SLC33A1 TMEM119 HSPB6 MUC3A ZCCHC24 PPME1 GABRG1 ANK3 CLRN2 EXOSC7 PHEX POLD4 CSF2RB COX4I1 SNX9 RASGRF1 DNAJC5G FRMD4B LCE1B H3C6 LCE2B HOOK2 SCUBE3 GRK5 CYB5R2 KIF25 FKBP7 GOLGA6L2 CHD2 RNASE3 CLPSL2 ABRA TTLL7 WLS CACNG2 ATCAY RENBP ABCA4 CYP4V2 NTS HELQ TDRKH SPMIP7 OR2T12 C8orf33 BPIFB1 C6orf52 OR52N5 TCEAL7 SCN4B ANKMY2 ACMSD IFNA1 LIN9 TBXAS1 THBS1 MUC5B C8orf82 OXGR1 TBL1X PLPPR3 GAP43 MAPK11 RAPGEF4 PPIF FPR3 ZBTB11 NDUFS8 ZNF491 WRNIP1 ACTC1 TXK OR1B1 GARIN1A CACNA2D4 ADAM20 FOXL2 TMPRSS9 MYOM1 C9orf57 GPR101 IZUMO1R APOL3 DLG4 C17orf58 IL10 SHFL ACTG2 ARFIP2 PTGR1 ACTL6B CDC42EP5 FAM124A POLN KDM5C MRI1 EAF1 TMEM108 ICAM5 NATD1 LMOD3 MYPN TRAPPC5 FSD2 PROC KDM6A TMEM198 FABP2 ANAPC4 LCE2C OR1E1 LPAR5 MLIP DUSP12 FABP9 ZNF264 SMIM17 POLR2M GIPC3 HIRA MROH7 SDR9C7 PKNOX2 CHIC2 TNFSF9 AKAP14 ZNF208 NLRP12 CAPN9 ZNF337 ELF1 TMEM217 SNCB RPS16 LCE4A ZNF98 CEP126 IGSF11 SF3A2 LDLRAD3 MSRB3 CIMIP2A SLC22A14 RHBDL3 GADD45GIP1 SELENOV HPCAL1 C12orf43 SLC25A2 C7 MRPL16 TMEM167B SENP3 TATDN1 TM4SF5 MGAT1 PSEN2 RPL36 PSMA8 WDR25 CACNA1S OR6B3 SUMO3 CACNA2D2 DUSP22 GM2A CAP2 KIF4B ADGRE1 TRIM68 MMP13 OTC CHRNA9 GRIN3B ARPC3 IFT43 NOSTRIN SLC7A9 PNPLA4 ALPP EPHB1 SLC25A41 RBMXL2 PPP2R2C ULK2 ARMS2 SPRR2F GSPT2 UBE2E2 ZNF83 MUC5AC SNX31 COTL1 MPPE1 SPACA1 NKD2 EIF5A RNF26 ABHD12B GPM6B GALNT4 ZNF44 GCNT4 C1QTNF7 CDH6 HSPA6 MED28 ABCB10 PUS3 OR1E2 IGSF10 IL17D ZNF90 MRPS15 PAAF1 TAAR2 RBM19 ASB11 DNAJB1 IDO1 MAP3K7 TCF15 PTRHD1 POTED GLRX5 TRIM7 LAYN ADORA3 NELL1 PADI6 PIGF CCN4 RNASE2 ZFPM2 LCE3A EXD1 SIGLEC11 OR1L6 DHX57 LIN28A DYNC1I1 RRAS SAGE1 SETSIP ANKRD45 RILPL2 ZBTB3 RAPGEFL1 TYW2 GSS OR4B1 MAGEB2 FAM133B GCSAML METTL21C ACE2 GNLY ITGA3 ZNF696 C13orf42 AGT TMEM60 KCNJ9 EPAS1 ZNF728 RNASE4 CD1D CYP3A7 TMOD2 CTBS CEACAM8 ZNF525 SLC41A2 NOL4L ZNF680 ZDHHC12 LIN28B MAJIN ZC2HC1C APOD HOXB2 TSPAN11 SH3YL1 SOST P4HA2 TMEM212 PVALB MYOZ2 ENPP2 USP9X DIP2C PAPSS2 S1PR3 TLE2 CLDN2 SIVA1 ABCC12 ENDOU CLEC4G PCDHB15 AQP7 SLC30A8 SLC46A2 ZNF100 MAGEL2 DPH1 ALKBH8 DACT1 TKTL1 GSTO1 GPR135 FAM153A PALD1 FN1 PDIA2 PLPPR2 AFF2 IRS4 MSN RPS29 ANXA13 ZNF414 ZNF835 EPS8L1 RGS9 ADH5 NPAP1 FANCE TEX28 SEMA3C COL13A1 TSPYL2 OR3A2 MMP7 GLT1D1 KLRC1 TNPO2 BCAS1 SNRNP25 SSB CCDC159 C22orf42 LSMEM1 LGALS3 CYP1A2 ARHGAP45 PRR22 HESX1 MSMB SMU1 MCF2L SSMEM1 BANF1 H2AC16 WDR41 FLAD1 PADI1 TENM3 CELA2B GFRA3 GAL3ST2 STPG2 PTTG2 ZNF217 BASP1 TLE6 LRRC9 FIBP CA5B OR2C1 PTH2R DYRK3 CFAP47 OR10A4 ERG DOP1A LRRC8C KLHL10 HECW2 CREB3L3 MRO AAMP TSSC4 FABP4
